Paper: PMC12015883
Gene lists read by software from the paper's tables and supplementary files (Rummagene). Names were converted to human gene symbols, whatever the organism studied; row order is not kept.

Column: pathophysiology-32-00017.nxml-Table_3-Immunological_Receptors
Genes (10): CD5, ICAM3, FCGR1A, CD38, CD28, CD27, KIR2DS1, FCER2, SELL, B3GAT1
